Paper: PMC3261167
Gene lists read by software from the paper's tables and supplementary files (Rummagene). Names were converted to human gene symbols, whatever the organism studied; row order is not kept.

Column: pone.0029848.s022.xls-281_SNPs-Gene
Caption: **Table S1**  List of 281 SNPs included in the genetic risk model. This is an excel file with 3 worksheets. “README” worksheet describes the column contents; “281 SNPs” worksheet describes the list of 281 SNPs used in the ensemble genetic risk models. This includes details about call rate by array type and phenotype, details of QC, statistical analysis. “Functional annotation” worksheet includes functional annotation of the 281 SNPs.(XLS)  Click here for additional data file
Genes (124): DLGAP5, PLK3, METAP1, BTG3, BTNL2, ANGEL1, GBA3, KCTD1, ABHD16A, RAD51D, BABAM2, CDK6, OR56A1, CAMTA1, C2, SUMF1, WRN, GATA4, TNFSF8, CEMIP2, RAD51B, SOD2, CADM1, NAV2, LRP1B, ITGA1, EBF3, PITPNM3, CTNNA3, NDUFA11, KLRF1, AOPEP, RYR3, ASIC2, NBEA, DOCK8, CHST11, SYNE1, APBB2, SORCS1, LINGO2, CGNL1, WDR72, CTNNA2, CEP126, EPB41L4B, AIF1, SEMA6A, DZIP3, PREX1, SLC4A4, MYO9B, TTC6, PHYHIP, FHIT, PGPEP1, KIF13B, ESRRG, CLYBL, NFKBIE, PCNX2, NFKB1, CSMD3, SLC25A21, CSF1R, VASH1, GPC6, DOCK2, TOX, DEFB1, ELL2, EQTN, ERGIC1, TNFRSF11A, LMX1B, PROM1, TEK, H6PD, CARD14, ZWINT, TUSC3, IL12A, TENT4B, VPS13D, SOCS2, EIF4E3, NR3C1, PRKN, SH2D4A, CTNND2, GIP, MEOX2, ZBTB20, MYT1L, CDKN2A, HS3ST3B1, FAS, FGFR1, SORCS2, LYST, XKR6, SSPN, SLC6A7, PPP2R2B, TBXAS1, TBL1XR1, MRTFA, PLEKHA7, ADAMTSL1, SYT13, WWOX, LMNA, UBE2H, CEACAM16, CDK14, NT5DC1, XDH, SCP2D1, OGDH, DCPS, ENOX1, DSG1, LARGE1, TRIM25

Column: pone.0029848.s022.xls-Functional_annotation-Gene_s
Genes (88): SCP2D1, LRP1B, PITPNM3, TEK, SLC4A4, SUMF1, SYT13, CEP126, TOMM40, LMX1B, EQTN, KIF13B, AOPEP, TNFSF8, WWOX, WDR72, ITGA1, MYT1L, MRTFA, FHIT, TBL1XR1, TRIM25, SLC25A21, KCTD1, NDUFA11, SORCS2, NBEA, GBA3, CTNNA3, SH2D4A, DOCK2, NFKB1, MYO9B, DOCK8, SOCS2, ADAMTSL1, IL12A, CTNNA2, EBF3, HS3ST3B1, PGPEP1, ZBTB20, LYST, TENT4B, SEMA6A, TTC6, ELL2, SLC6A7, ERGIC1, BTG3, TNFRSF11A, BTNL2, CSF1R, ANGEL1, TOX, CDK6, CEACAM16, CDK14, CHST11, DLGAP5, PROM1, XDH, DEFB1, NT5DC1, EIF4E3, APBB2, MEOX2, CAMTA1, KLRF1, ENOX1, DSG1, DCPS, PREX1, DZIP3, CTNND2, GIP, CGNL1, CADM1, SSPN, RYR3, WRN, PHYHIP, CEMIP2, OR56A1, H6PD, LINGO2, GPC6, PLEKHA7
